Paper: PMC5543043
Gene lists read by software from the paper's tables and supplementary files (Rummagene). Names were converted to human gene symbols, whatever the organism studied; row order is not kept.

Column: data_sheet_2.xlsx-TNF_MDM_module-Upstream_Regulator
Caption: Click here for additional data file
Genes (510): LBP TRAF2 GPR32 IRAK2 BCL11B MBD2 CLU MAP3K3 TAF4B MAP4K1 PRKDC TNF DDX25 CXCL16 PYCARD REL LY6E MAVS TYMP NKRF DIABLO PRTN3 ZNF580 TRPM2 FFAR4 XDH CD28 CREBBP FHL2 KRT14 PTK2B CNTF HABP2 BUD23 NFKBIA UXT ZNF300 ALB ADIPOQ NFKB1 KLF2 CYSLTR2 PSMB10 DNMT1 MAP3K1 TLR8 MAP2K1 PRKCE PELI2 TANK HDAC2 TREM1 PTX3 NOX4 IL12B NOD2 AFAP1L2 HOXA5 NFKB2 TSC22D3 CEBPG CD276 F3 BCL10 RIPK2 IRF9 SLC9A1 PAF1 POU2F1 COMMD1 TLR2 HSPB3 NLRP12 NUMB MEP1A PNPT1 AHI1 TNFRSF1B IL26 PIK3CD TNFRSF9 ZBTB20 PROK1 PRKD2 IFNB1 CRIP2 MAP3K8 PROC TP63 TNFSF11 ZBP1 IL10RA RAB1B PDGFB NFIX KNG1 CHI3L1 CKS1B NCOR2 BNIP3L HDAC1 ESR1 HIC1 GNA12 CD40 TBK1 TMEM9B ITGAX TSLP VCP NOS2 MAPK3 MYD88 DNAJA3 LRRC26 S100A8 ETV4 FCER1G HSPG2 C5 MAP3K14 SLAMF1 BGN APOA2 CXCL12 SERPINF1 FLII PRKAR2B MDM2 IL1RAP HSPB8 PI3 NQO1 LY96 PF4 PLA2G1B MMP8 CCNT1 BIRC3 LPL RHOA CYP2J2 DEK TICAM1 IL20RA CCL5 FABP5 TAS1R3 RIPK1 MAP3K10 DDIT3 NOTCH1 SPHK1 C5AR1 MEFV PGR DDB2 ZFP36 CEACAM1 IL25 IL6R TLR7 SELPLG SELP ERC1 STK40 F2R CUX1 NDRG1 HMGB1 SIRT1 TLR4 CAT CAMK2G KSR2 TNFSF13B MAPK10 TBP JUN CNOT7 TXN TERT CXCL8 SENP6 BTRC IL7R TLR1 RELA IRAK4 BCL2L1 IRAK3 RUNX3 AHSG MIF TRADD BMX PARK7 LAT2 FBXO42 BSG FAS TNFSF15 MAP2K5 CACTIN SENP5 CTNND1 CREB1 MAP2K3 IL17RA TRIM38 WRN MYBL2 TSC22D1 PTHLH TLR10 ST14 BCL2 CCN1 OSCAR IL36B WWTR1 CD74 C3AR1 FOSL1 DUSP1 CNTFR DACH1 IFNL1 ATG7 POLR2A CST3 GRP ATG16L1 DMP1 PSAP PTGS2 SCD TP53 SENP7 IKBKE NTS FOXO3 ELK1 FLT1 F2RL1 ING4 OSM SLPI IGF1 LPAR3 HBB IRF3 MYC PRG3 IL3 NR3C1 IL27RA PTAFR ELANE PIK3R1 PRKCD MAP3K11 HOXB7 IL1R2 PIP5K1A XIAP LPAR2 PITX2 IL33R ATM TIRAP CNR2 BRAF BPI TAB1 HOXB9 HSPB2 S100A6 LTB4R2 DPH5 PTPN6 IL36A TNPO2 LTBR KCNMA1 NRF1 BID FASLG TNFRSF6B TNFRSF1A AGER BCL2A1 UPF1 ADORA2B BIRC2 PTEN ARHGDIG RARB TLR6 CHUK FN1 IL1R1 MUC1 TRAF3 GSTM1 TREM2 RIGI EZH2 F2 IFNG LILRB1 CCL11 PGF ERVW-1 P2RY2 CBX7 CFTR SIRT6 FADD ALDH2 MAP2K7 NFE2L2 CD86 CYLD ACTN4 RPS3 TNFSF10 LILRA2 RORA ITGAM CFLAR FCER2 IL36R ADRM1 IL36G F7 SERPINE1 ADAM17 TRAF6 MAP3K5 PTPN1 FCGR2A GFI1 PPP2R5C BMPR2 FASN MAPKAPK2 S100A7 NOD1 TGIF1 TNFSF12 IL36RN JAK2 ELF4 CDK9 IFI16 ENTPD1 CCL2 FOSL2 PLA2G4A CD40LG TNIP3 NCOA2 DGKH PSMB8 RCAN1 PLA2G2A CCL15 USP19 TF TPSD1 PROS1 ORMDL3 HLX CD14 GNA13 NCAM1 TNFRSF10B GNA14 HSPB6 RELB ROCK2 HS6ST2 DAPK1 IKBKB IL2 MTDH ATF3 TNFAIP3 CXCR1 FCN1 TNFRSF18 IL32 PELI1 TLR5 CTLA4 CSF3 SAA1 IL33 PADI2 INPP5D UCN2 VIP PSMB9 ACVRL1 HRAS HOXB13 CD300C MAPK9 KRAS HS6ST1 LPA SLC25A4 MAPK1 TAC1 PPRC1 IRAK1 NFKBIE IL18RAP PRKAA1 CXCR4 TGM2 PDCD1 ATF2 CGA FPR2 MAP2K6 CD3E FOXO1 GTF2B IL1A NR4A2 EGLN2 IL11 PTGER1 SIRPA TAF9 BACH1 MAP2K4 EGFR IRF6 TYROBP CRP CSF2 OTUD7B C3 TBX5 SYK P2RY6 NCOA3 CAMP ARRB1 TGFA CCDC22 PTPN11 RBM5 PTK2 COL17A1 PSMD10 HDAC3 EP300 TNFRSF8 CIP2A HGF TNFSF14 IER3 BTC MAP3K7 SQSTM1 IL12A ERG F10 MAPK8 SP1 KITLG LPAR1 TNFRSF25 GNAQ SPDEF CCL21 STAT2 PDPK1 KLF6 GPS2 NFKBIB H2AX IL10RB IL18BP IL15 TNFRSF12A C1QBP NR4A3 PRLH IL17F UBA1 AIMP1 PRKCZ IL17C TLR9 RTKN ECSIT NAMPT BCL3 PBK EIF2AK2 CD300LF DUOX1 IL1B TNFSF9 MEOX2

Column: data_sheet_2.xlsx-LPS_MDM_module-Upstream_Regulator
Caption: Click here for additional data file
Genes (564): IKZF4 EDNRB IL15 TLR7 FLI1 CD79A TNFSF18 CD59 PLAA TRAF4 PLXND1 TGFA CXCL8 HERC5 KMT2A IL17RA SRY CST3 TONSL ANG DLX4 ADAMTS9 LCN2 KIT POLR2A ZHX2 MAP3K7 CCL5 PIAS1 EGR3 VCP BCL3 ATG16L1 CD69 LY6E NDRG1 RNASE1 IL18 NR1H2 CYP4F2 NCR1 MMP14 TCHP TNFSF11 CEBPB ATP9A ULBP1 GNA13 EHF TGFB3 CBFB JAK2 ITIH1 IFNLR1 CHUK PLA2G5 CYP2J2 SPHK2 XCL1 DPH5 MAP2K1 JAK3 CTLA4 FBLN2 OPN4 SOX6 ETS1 NFATC1 IL2RB TIMP2 IL15RA ATG7 USP4 PAWR MAPK14 PRKCZ ADIPOQ C3 NCOA3 LYN SLPI ORMDL3 APEX1 AIMP1 ITGB4 EGF TRA CD86 TRAF2 TXNIP ZBTB20 WNT7B SULT1E1 IL7 DEPTOR GZMB CNMD IFI16 SRSF5 CORT JUND PRKCD IRF8 NUPR1 ZMYND10 JUN PTGS2 B4GALNT1 MRTFA TFEB NOTCH1 FZR1 IFNA2 TLR5 IKBKB IL21 FOXF2 LTB4R DKK3 IL13 TLR9 DCAF1 PROK2 ZMPSTE24 PAF1 PPARA GAB1 GFI1B FGF13 CD80 CBFA2T3 PDGFD TIA1 PRKCA CLIC4 FCER2 DTX1 MAVS CLDN7 FLT3LG HDAC1 MAP2K3 FZD5 PTMA HEYL STAR ALB STAT2 ERBB3 FOXO4 KLF6 IL27RA MAP3K8 NMNAT1 STAT5A TYK2 RLN2 AREG PRKCQ CREBBP INSIG1 PRKCE MYH9 SART1 PPARD NFKBIA VEGFA AKT1 KIF3A BCL10 GPR37 CISH RAF1 MALT1 EFNA1 SELPLG ARHGAP21 CRH IKBKG CD40 ADORA3 LTA ING4 GNA12 GNLY PIAS4 TREM1 PDCD1LG2 ICAM1 PPRC1 RORC RAPSN FURIN TNFSF10 TNNI3 GPS2 IRF1 ADRM1 OSM EZH2 BTC SEMA4A IL22RA2 GRAP2 TNFAIP3 NFE2L2 RAMP1 SAMSN1 GRN MAPK1 UFD1 HOXB7 PRDM1 HRAS IL27 NOS2 IGFBP4 STAT3 ABCA4 NDFIP1 IRF9 PRPF4 TP53 TNFRSF1B NFATC2 LPXN IL1R2 ZBP1 IL3 OLFM2 LEP RELB CD200R1 LEPR SQSTM1 TLR4 MOG IL36G NCOA2 SRSF6 ANKRD17 ALK STAT5B PPARG KLRB1 CDKN1A NOD2 TNFSF12 TNFAIP2 NR3C2 TRHR FCGR2A GNA15 CRKL TGFB1 NR4A2 VIP TNF PNPT1 NPLOC4 FOXO3 IL16 CEBPA S100A4 CXCL12 IL12A HS6ST1 CCND2 REL IGF2 NREP WSB1 ID3 HSPG2 PI3 EPO ADAM15 EGLN1 BCL2 SERPINB5 FAS PTEN RNASE2 IL2 ID2 EFEMP1 NEUROG1 RPS3 TPM3 RIGI NR3C1 HSH2D CIP2A NOX1 FABP5 SP1 MAF1 CHI3L1 TSC22D3 FGR SOAT1 PPBP SRSF3 SMAD4 ADGRG1 COMMD1 STAT1 CD244 FOXP3 PARP1 ADCYAP1 PKN1 SARM1 LITAF IKBKE CD3E TP63 CFTR PPP1R14B BCL6 GLI1 ATF5 IL22 RIPK2 MED28 BSG FCGR2B ERBB4 ATP7A ADAM8 NOLC1 CCK SPP1 MYOCD NFKB2 GNB1 EGFR IRAK4 FBXO42 DDB2 IFNB1 WWP2 NHERF1 DOK1 PTGER2 GJA1 ALOX15B CNTF MB ELP1 NAMPT FOXN1 NR4A3 SBDS TLR3 CACTIN TICAM1 PTGDR2 TLR2 RPS6KA5 IRF7 CREB1 PRKAA1 PIM2 EBF1 LAMA4 IL1B NELFB IFNG IL22RA1 MRTFB NFKB1 PRKACB BTK CDCA7L PDE3B CD38 IL10RB CC2D1A SMAD7 RETNLB DEK PAX3 SMARCA4 CYBA LTBR ARF6 STAT6 DUSP1 EDN1 IARS1 LIF CEBPD HGF MRC1 TAB1 S100A8 EP300 S100A7 CDK11B APP SRF BPIFA1 JAG2 SMPD1 DNAJA3 NRIP1 TRPV4 SREBF1 MET ESR2 IFNGR1 ERBB2 PKD1 RELA PTPRT NR4A1 ERC1 IL12B CSHL1 PSMB9 IL17A CD44 ETV6 TBK1 TNFRSF1A KCNA3 STAT4 PDE5A IL18RAP IL5 BCL6B KLRC3 TAB2 IL1R1 F2 HHEX CCNA1 IL17D YY1 REG3A HIPK1 SNRPD1 SLC16A3 PSMB10 STRA6 TXN EGR2 HCK SYK TP73 DDX3X PSMB8 RORA ATF3 IL36R PRL CSF2 ZC3H14 KCNN4 PSG1 STUB1 KLRD1 NFKBIB PDGFRB PGF F10 OGA SPIC NRAS CD28 VAMP7 SRPK1 C5 IL1RN IL1A ZFP91 GCLC NOD1 IL6R MAP3K14 CAMP F8 PDCD1 CARD11 S100A9 GRK2 GJB1 RC3H1 IL4 IL18BP GHR WNT5A FCER1G PPIF CD40LG CD5L KRT5 PAEP SIRPA SALL1 CDK6 STK16 SP3 IFNAR1 PELI1 DHPS IGF1 IL10 MYD88 SERPINF1 PRKCG HIF3A FN1 FYB1 HMOX1 HDAC3 ITIH2 SFTPA1 PINK1 HAVCR1 EIF2AK2 HIF1A UXT CYP11B2 NR1H3 SEMA3F ZMIZ1 INSR VCAN NCR3 TRIM24 CLCF1 ALOX12 NAA10 AHR SPHK1 IL6ST PIK3C2A SLCO1C1 APBB1 SNRPE IL26 IRF5 GDF2 OGG1 GNG2 IL31 BIN1 CD14 RGS1 IL1RAP PDE4B CD70 CDK9 FOXF1 TRAF3 CSF3 IL10RA IL31RA CXCL1 BECN1 IL6 CCL3L3

Column: data_sheet_2.xlsx-TNF_KC_module-Upstream_Regulator
Caption: Click here for additional data file
Genes (625): NTRK1 FCER1G STING1 MAPKAPK2 GHR IKBKB TAGLN SMARCA4 CDK9 TGFA SNAI1 GAST F2R IL33 TLL1 GNRH1 IL36B TNFAIP3 ADORA2B F3 PDLIM2 VEGFA BIRC3 CD44 FBXO42 NKX3-1 KITLG BAX CD244 ICAM1 VTN MSR1 HAS2 CREB1 NCOA3 PTGS1 IL17B IGFBP7 F2RL1 PPARG TLR5 LEF1 PPIA FANCC CDKN1B ACO1 ADA TYROBP TMBIM1 KISS1R CDH1 S100A7 CXCL11 FKBP8 TNFRSF8 CCN2 EIF2AK2 CD99 CXCL8 RASGRF1 CHADL PROCR TRAF1 CX3CL1 PRKAA1 NCR1 TNF FGF3 SNCA SYK MAP2K5 EFNA2 ITGA5 CCR4 HBEGF CYP4A11 TWIST2 FSHR PYCARD RECK AXL RHOA HNF4A LRRK2 ALB TSLP PRKAA2 TRAF6 INSR ORC2 PRKCA IL2 CD151 PTX3 MAPK14 LILRB3 ELF3 UNC93B1 TAL1 MTA1 FGF16 CD28 THRA ZNF350 MAP3K14 IL6 PLEKHM1 LOXL2 CUL4B ITGB2 MTOR RECQL S100A6 TLR8 DDR1 TP53 KRT14 TNFRSF13C MAPK3 KEAP1 MERTK MMP14 IL1R1 CASP3 PROC IL22 GDF9 ZMPSTE24 SELE CCR5 IL15 FOXO4 NGF MMP12 AREG MAZ BHLHE40 HOXC6 DUSP1 LGALS1 ELAVL1 NFKB2 NR1H3 IRF8 CD33 RBPJ STUB1 IFNK MYD88 CLDN2 MIF SPP1 TAC1 CCL18 IL20 CD2 TLR1 TGFB1 SP1 L1CAM SENP1 HOXB7 PTEN PRKCE ADAM10 EPHB6 TP63 IL6R IL4 CYLD TNFSF12 SFTPD EGF LEP RUNX3 IL36A MSTN WAS ITGA1 GFI1 PKM MAP2K6 PTGER2 LTBR IL1R2 ERG IL37 FKBP1A LAMA1 LRP1 GNB1 CCL2 RARB FRMD6 PTPRE ITGB1 FOXC1 POSTN ESR2 FAM3B BCL2L1 IL32 IFNE FOXM1 ID1 PAK6 MAP3K1 TGFB3 PTMA PELP1 ATG16L1 NR3C2 TNFRSF9 CYBB BNIP3L BAZ1A DEF6 NFKBIB LRRC26 SERPINE2 USF1 BACH1 GSK3B RELA ERBB2 ATG5 IFNGR1 TNFSF10 B2M WT1 IL17A TXN MAP3K2 CD9 PTHLH REL P2RY4 CAT TIMP3 MECP2 NUMBL EZR AGER OSCAR TARDBP OCLN BTBD7 TXNDC5 HOXD3 FAS SIN3A SLC39A8 PPARA LTB4R JUP DMRT1 NCR2 CTSZ NQO2 PARP1 MYB PAX6 PRKCQ SCUBE3 FLT3LG NFKBIA ADAMTS9 BRAF BTNL2 JUND RNASE2 DUSP14 WWOX IL1A HMGB1 PLG CDK5 PAX3 HDAC4 NFE2L2 CD274 DCN ILK MLANA TBK1 FBXO32 ITGB6 FN1 MMP3 HMOX1 HRG TNFSF15 NFKB1 FLNA GDF2 ST8SIA1 IL21 TNFRSF6B EZH2 CAST TRAF3IP2 CTNNB1 IL19 EGFR PTK2 SEMA3F SFRP1 NEUROG3 KLRB1 IL36G ETS1 RGS1 LCK STAT3 HOXC9 PTGES IL3 ULBP1 BTK GADD45A NR4A2 CHI3L1 CARD11 TNFRSF18 PRKCZ NFASC JUN DRD2 LILRB1 MAP2K1 PTGDR ASGR1 CASP8 PODXL ZBTB7B TNFSF13 CCR1 PMEL TAT TNFRSF1A FOSL1 CXCL9 HNF1B ATF3 S100A4 SOX3 TIMP1 TOPBP1 IL12RB2 ZMYND10 PSMB9 FBXW7 THBS1 HRAS STAT6 AKT1 GPX1 NDUFA13 CLU EPHA2 FGF13 ST14 RPRD1A BMPR2 KLF5 CXCL6 NFKBID ANXA2 CDH2 RASSF1 LAMA5 CHRM3 ITGAV DUSP5 NEDD9 TYR APP CASP1 ZFP36 PLAT FGF2 DKK1 KIT TNFSF14 LY6E CDKN1A KLF6 DNTTIP1 BCL10 PAK1 IL17F RAF1 TNFRSF11B DYSF AKT2 SOD2 AGT IKBKE CCR2 TNFSF11 NPLOC4 SAMSN1 BSG RRM2 CAMP VCP ALOX5 ZNF217 TRADD HOXA11 IL7 TRAF2 TRAF3 RALA TREM1 CEBPE EGLN1 ITGB3 FOXC2 PGF MET FSHB OSM PTPRJ MAP2K3 PRSS8 MUC4 MVP SOD1 CXCL10 SPDEF P2RX4 IL5 HIF1A IFNW1 TAF4B NAMPT ETV5 IFNB1 NFATC1 KISS1 NEDD4 RPSA TFCP2 DACH1 IL18 IL17RA ABCB4 INHA RET HSPG2 LAMA2 JUNB HDAC10 SMO TCF20 PPIF DDB2 ORMDL3 TLR2 ELK1 SKI STAT1 MAP3K8 PAEP SHC1 CTLA4 HDAC2 PRKCB IL13RA2 BARX2 IKBKG EIF2AK3 PIN1 SASH1 CSF1 CSN1S1 MOG ETS2 GRHL2 ICOS BMP6 ESR1 ADGRF5 IFNG DOCK8 IL1RAP TNFSF13B PDGFB CD300LF FOSB ATF1 MBD2 HPSE ETV4 TCF4 STK11 ECSIT GNB2 YBX3 BRD2 TAB2 IL23A SRC RAC1 CSF2 FBN1 TGFB2 CD40LG LGR4 AKT3 NQO1 TLR6 RUNX1 NFKBIZ CCL19 CREB3 USF2 THSD4 FCER1A ZBTB16 CD40 SOX1 GBP2 TNFRSF14 YY2 NFKBIE EFEMP2 UFD1 ELANE FOXL2 CHUK IL10 MTF1 IGFBP1 OTX2 NFATC2 FCMR HMGA1 RECQL4 CD276 RELB CCL21 TNFRSF1B LDLR FADD ANKRD42 AKIRIN2 FASLG HGF RUVBL1 IL12A HIC1 NPM1 PLAUR NR3C1 IFNL1 SNW1 CYP2J2 FGF7 NREP CTSS PLAU SELP PRKCD COL4A3 INHBC LYN NLRP3 PSMB8 BMP1 TLR4 LPAR1 NEUROG1 TNFAIP6 HDAC3 ULBP2 FOXP3 DLX3 IFNL3 BTC SNAI2 BCL2 ADORA1 FMR1 CD3E VDR ID3 SLC16A3 TP73 PSMB10 NOD2 HDAC1 KRT17 GLI2 C5 USP6 GTF3A SOX2 TLR9 CCL5 SNED1 IGFBP4 SART1 RIPK2 AFP SMAD2 MUC1 GIT1 IL1B GMNN PTGS2 IL36R CIITA SLPI NR1H2 NCOR1 NPR1 MMP1 SAT1 TNFRSF17 IGFBP2 YBX1 MSLN ITGA4

Column: data_sheet_2.xlsx-TNF_Blood_module-Upstream_Regulator
Caption: Click here for additional data file
Genes (546): INPP5D ECSIT TAB2 NQO2 TAOK2 IL36B SP3 PIK3R3 TSPO RUNX1 PARK7 IRAK1BP1 PTGES3 PBK PRKCB ROCK2 IVNS1ABP LAMP2 STK17B CCN2 MAP3K14 SUZ12 XRCC5 LEP STAT1 PPARGC1A STK17A POU2F1 PTGS2 MYC EGF ABCA4 LY6E JAG2 EAF2 DIABLO ATP2B2 NKX2-1 LEPR ADAMTS12 ERRFI1 RXRA GNB2 SELP GRK5 RDH8 CASP8 IL9 LILRB3 CEBPD PTGER2 KLRB1 IL10RA L1CAM AGT ANPEP NFATC2 PEBP1 EGLN2 USP2 INS SMARCA4 SFTPA2 TNFRSF9 CTLA4 DYRK1B PLK3 GCLC KDM5B IRF6 RBCK1 SYVN1 NFKBIA IL16 UFD1 JAK1 AREG SCAP COL4A1 BPIFA1 FAS SP1 PLA2G2F EHF MB REL CD14 TRPV4 CHUK IL10 CD44 USE1 CD3E RPS6KA3 TGFB2 STAT5B IL1R1 EZH2 NPLOC4 EIF2AK3 GNG2 TNFRSF8 IRAK3 NFKB1 EP300 RGS10 GCG EIF2AK2 PPP2R5C NFKBIB CYBA AHI1 TAC1 MED7 SAA1 CCL11 AGER SPHK1 P4HTM FOXP3 HSP90AA1 ANGPT1 STAT5A CCR5 IGF1R FOXO1 CCR6 AHR LUM GAB2 APP NOXO1 AKAP12 C7 RELA SMO TTR IRF7 IL11RA CFTR IKBKB IRF8 TNNI3 MAOB PDK1 ERBB2 DUSP1 TBK1 TNFSF11 LECT2 CBL ATF3 PTGES HLA-G ATF6B PGRMC1 IKBKE S100A9 AKT1 ANGPT2 SPIC LYN PRKCD GSK3B MAP3K7 PTX3 FCMR PTMA MED21 PAF1 TAB1 MAPK14 IL27 TOP1 MST1 MMP7 EDEM1 HNF4A FKBP8 IL6 PROK2 IL3 OSCAR NUPR1 SARM1 VCAN PHLDA1 MMP1 TNFAIP3 ZNF224 CD38 NOS2 PTPRC IL27RA IL17A CSF2 NAA30 NCF2 CD4 YY1 GRM5 TP53BP2 SERPINF1 SMAD4 OGA PDK4 AR TRAF5 ASH1L GSK3A INSIG1 TXNRD1 DDIT3 MYOC RAC2 KCNE3 FASLG ZFP36 GRM1 PPM1L GNA15 IFNAR1 TNFSF12 DEPDC1 RTKN SRSF5 RRM2 PPM1B PRKD1 PPARA TXN KRIT1 MYD88 LAT2 IL13 HTT ID2 BTRC CREB1 CD244 PROC PGR ERN1 ATXN3 IL1B TP73 SREBF2 EIF4G2 MMP8 ITIH2 ZFP91 PSMB10 EFNB1 TRADD FOXO4 EDNRB TREM2 IFNB1 IL12A ULBP1 HOXC6 TFAP2C SDC1 MRC1 GPR84 TRAF3 F2 CAMK2G BCKDK C5 IL4 S100A8 SPIB CORT BTC GNAT1 FGF19 RXRB LCN2 NRF1 TNFSF13B NCR1 IRF9 SELE MT-ND2 CCN5 STMN1 TNF IL1R2 TGM2 IL5 ABCC9 FADD BAX TP63 KHDRBS1 TRAF6 PIK3R1 TNIP2 BCL2L1 TRPV2 APOH MDM2 TMBIM6 POR CD74 PRDM1 ERN2 METRNL CUL4A TNFRSF1B TP53 TRAF2 WLS STK11 JUNB C9 SPI1 ESR1 USP4 IL36G GFI1 IL12B ABCB4 COL4A2 GPS2 IL18 MUC16 SIRPA MITF TLR3 GTF2B MEIS1 IL36R IL6ST CSF3 HLA-B CSF1 CASP8AP2 RAD50 ITGA4 GATA2 HSF4 APOE SEMA3F ITK ADIPOQ MAPK9 IFNLR1 IRF3 CD40LG CYP27B1 JUN RAF1 HMGB1 RELB MUC1 TNFSF10 ADGRF5 TGFB1 TLR4 ZNF385B OLFM4 GPX1 DDB2 HGF S100A4 RBM5 TLR9 MAPKAPK2 STAT6 MTTP IL2 TRAF7 TMBIM1 TRPM2 HMGN1 RIPK1 TNFRSF10B CARD8 LTBR WRN PPARG SELPLG CCL5 GNAI3 NEUROG1 SULT2B1 IL24 CD28 BRD2 CREB3L4 F2R B4GALT1 CD86 FLT1 TYMS NPSR1 UBD ATM ELF3 IFNA2 TNFRSF13C MVP SH3KBP1 DERL1 IL4R MARCO MAP4 WFS1 IFNG MTPN GNB1 CD70 PI4K2A STAT3 PSMB9 VCP PTGER4 HIF1A PRKN IFI16 SPON2 CEBPB IRF4 FOXL2 CHCHD4 NFIL3 IKBKG NOD2 PLG IRAK4 CAT ADCY7 NOX5 SCD NFKB2 HLF KLF4 LAMA4 MAP2K1 DEPTOR TBP MAPKAPK5 CASP2 RAC1 NR4A3 EGR1 RSF1 PARP2 KLF5 IL26 CARD11 RORC PINK1 OSM TLR2 LIF MEOX2 HSPA8 CRP FOXN3 VAMP7 MFN2 ZNF197 NR3C1 TFF3 CR2 PTEN IL7 ORM1 CXCL8 CAV3 NOLC1 SERPINA1 INSR TIMP3 SOCS1 NPC1 NOTCH1 CTSZ A2M CD40 OGG1 ATF2 TNFRSF13B HDAC3 NSD3 IL22RA1 CEBPA RICTOR NR4A2 TNFRSF4 IL17C ACOD1 IL21 MSR1 IGF1 LTA VEGFA TICAM1 PDX1 TRAF1 PPP1R14B CLCN3 CD48 TREM1 HYAL1 CREB3 AGO2 NFX1 SULT1E1 TBX5 SLC25A4 CITED4 TOLLIP RIPK2 TNFRSF1A VHL S100A6 ATG16L1 SIAH1 CAMP PML MIF IFNGR1 CDK5 TLR7 JMJD6 EGLN1 BTK C6 MAPKAP1 COP1 EPAS1 RPS6KB1 CHRNA3 FBXO32 IL1A PSMB8 BCL6 MAP3K8 BAK1 CCL22 ID3 PRKCG

Column: data_sheet_2.xlsx-ETN_inhibited_TNF_blood_respons-Upstream_Regulator
Caption: Click here for additional data file
Genes (1288): STK11 CCDC88B DSG1 PTPN3 ITGAE SOD2 TNC IFNE CRY2 FOS GRN OSM ERFE EGLN1 HMGN1 NDUFS1 BCL2 PON1 BIRC2 GAB2 CD28 AATF USP25 ARL5B PSMB10 MYD88 CCL18 LITAF TLR2 ETS2 ARHGAP21 ECE1 HNRNPC HNF1B SMAD4 MAOB ARHGDIG LDLR NOX4 VAMP7 TRIM27 ADRB3 DUSP1 ZBTB17 PNPLA2 LIPE IL26 HLA-C IL27 APOE INSR MEFV CYP2J2 AKAP12 SOCS6 IL36G DICER1 CORT C5AR1 TNFRSF1B BMP15 BPI NLRX1 IL36R ZNF197 CLEC7A ADA SYK NOD2 PDGFB LYZ IL22RA1 CACNA1D NLRC5 SASH1 SPON2 RORC CRP EGFR IGF2 LAX1 PLAT CYP2R1 SMPD2 TRIB3 SELP IL36B TRAIP GATA4 CCR4 ZFP36 PTH LGALS1 FBXO3 TRG SNCA NKX2-1 TNFRSF17 HNRNPA0 CSF1R MVP AMH RBCK1 KLF6 TANK LILRA2 LEPR GNB1 CXCL1 BTRC AKT2 IL22RA2 STC1 INS CD180 RORA MAP4 MAP3K7 ZBED6 HMOX1 FGF8 PDCD4 AXL STX11 RARB RPSA PSMD10 HMGCR MIF DDB2 CD24 TRNAU1AP GATA2 ID3 PAF1 PTPN1 PDPK1 BCL2L14 RRM2 DEPTOR PLG CAMP KAT5 PI3 SERPINA1 YY1 EGFL7 SLC52A1 HPS1 SIRT3 ARID5A ABCG1 PPARG PHLPP1 GPR4 IRF6 VEGFA MAPK8IP1 SULT1E1 SNRPD1 SNW1 RAC2 TMEM123 MAP2K4 IL22 CD200 PARG ABCD2 FCGR2A TNFSF11 ZYX OTUD7B TIPE2 TFAP2A LPIN1 PYCARD MLLT3 RARRES2 CXCL8 SATB1 VTN NOX1 SCARB2 BTG2 RBPJ PMM2 VIPR1 CIDEA PDE3B CHCHD4 PTMA ITGA1 ARHGEF2 MST1R IRF8 TAF4B DUSP10 CD244 DCN NCR1 PTX3 FCMR NFKBIA SLC8A1 PPARGC1A NR4A2 FADD TNFRSF18 PTGES TRPV4 HTT TRAF6 CEBPD DBI SIGLEC11 IFNW1 NGF SLPI GFI1 CDK5 TP63 ITCH ATG7 F13A1 LEP SLAMF7 BSG TNFRSF9 HAMP NFAT5 FANCC ABCC9 MEP1A LRIG1 ERN2 DHCR7 HLA-DRB1 NPM1 PLAUR IRF3 IL36RN FGR XPO1 EMD NUPR1 RAF1 NBEAL2 SCD CFH DHCR24 TNFRSF14 DDIT4 TRA SLAMF6 PPP2CA IL15RA PAEP IRAK4 HIVEP3 C7 TLR8 SERPIND1 GLI2 INPP5D ITIH4 AKT1 RIPK1 PRKCA EHF IL1B CTSE JAK1 NFIL3 CCR1 PTPRE KMT2D IL17RA IFIT2 CAPN1 CXCL6 CITED2 TGFB2 LIPG AMBP LECT2 S100A9 STRA6 TNFRSF1A ERRFI1 RET SLC16A3 PARK7 AP2M1 ITIH2 LRP2 NR3C2 LAMA4 TMPRSS4 SPHK1 CLEC6A CAMK2G GJA1 ITGAX LRRK2 PRKCE CD14 HIF3A SUZ12 HDAC6 IL10 TSLP TIRAP KRT17 NFAM1 MAPK3 SAA1 PIK3R3 IFNG FLT3LG PGR GATA3 SERPINF1 TAC1 CEBPB DACH1 CLDN7 MMP10 SELPLG CXCL16 LTA GADD45A PF4 MTOR LBP ATG16L1 FCGR1A TCF4 PRDM1 IL20RA ITGAM CR1L AGO2 APOA1 GPR84 CD80 TBL1XR1 PRSS8 C3 PRKCB LY96 TBP JUNB CARM1 ULBP2 PPARA PELI1 PPIF STAT3 CD209 PHB1 PELI3 UFD1 ANXA1 STIM1 CNTFR CD300LD ATF4 TNFSF12 TSC22D3 CD86 IL32 NT5E FOXP3 APP ELF3 GUCY2C TNFSF14 TACR1 HNRNPU ZBTB2 BCL10 TFAP2B LAMP2 SIGIRR NAB2 TLR1 ADM PYDC2 EPOR DNAH8 HTR7 HOXC6 IL5 IRF1 IRF5 IL36A IL33 PLCB3 IL27RA USP18 ZFP36L1 MT-ND2 KEAP1 NLRC4 NOS3 WFDC1 FAT1 ADNP IFNGR2 TNIP1 GPX1 ITGA4 CYLD HSF1 TRHR RHOA IL1R2 MYC MRTFB EIF2AK3 KRT1 ERBB3 PIAS4 PRDX4 RAC1 DGKE SEMA3F MSTN ASH1L HMGB1 RIGI STAG2 KRAS LAMA5 GNAI2 GPR132 FGF7 TICAM1 IL15 CCN6 TARDBP CFB FBXO42 TAOK2 DNASE2 TRPA1 ANKRD42 CUL4A OGA EPHB6 CLU FLT1 CTLA4 ABCD1 SBDS SPDEF SENP6 LTBR PRKCQ CSK FKBP8 CXCL10 PLK4 XPA AHSG THBD REL IFNB1 ITK CASP2 GNAI1 BCL6 PDE4A TLR5 IRAK1 BIRC3 ISL1 CFLAR HPGDS SPI1 CACTIN OSCAR CFL1 FOXO1 NCR2 THBS4 RC3H1 GSK3B SGMS1 BCL11B FCER1G NFATC3 BDKRB1 PSMB8 IL12B MDM2 TNFRSF6B GRM5 SPP1 PTGER2 P2RY14 VDR HIF1A NFATC1 NCF4 ICAM1 SCARB1 S1PR3 SEMA7A TGFB1 MAP2K6 TNFRSF11A PGRMC1 CD69 RAN EIF2AK4 CCL11 SEMA4D TLR3 SOAT1 MMD F12 GNG2 TET2 CD44 TRPM2 LAIR1 SLC25A4 CALCRL GPR18 INSIG1 HRAS PTGER4 REN CD34 FAU CSF3 PIP5K1B SH3RF1 BCL2L11 EGR2 HAVCR2 ZFP64 HSPB2 TRIM38 PSMB9 NAMPT ALOX15 FOXO4 SOD1 COL2A1 VCAN NPSR1 PLA2G2D PRKAA2 RPS6KA5 JAG2 KCNK2 EGF UXT IFI16 PPP1CC HLA-E NTN1 TREM2 STAT6 PPP1R14B RPS3 RASGRP1 APOH LYN ITGA5 TNR CTSS OLFM4 ADIPOQ CCL5 CEACAM3 FLII FCER2 MAPK11 MAP3K8 C9 FOXL2 WNT3A CLIC4 RIPK3 IRAK3 GHR BGN NOLC1 CX3CL1 PTGDR ABCA1 BDKRB2 AIMP1 RAPSN CACNA1A THRB SP100 SHC1 CFTR PLP1 ARF6 HSP90B1 BCL2L1 ADAMTS12 F7 EREG PIN1 BBS12 RAG2 AR GIPR CTSZ WNT5A PRDX6 PPP2R5C SLC40A1 MRC1 POMC CACNB3 TXN FGA PRL ERN1 HDAC11 PDX1 YARS1 TBK1 C5 JUND FYN F3 PILRA RAB10 CARD9 TEK IL17C MARCKS TLR10 EIF2AK1 STAT5A USP4 NOD1 CXCL3 GJC1 IL4R KRT5 PTGS2 MTUS1 TBXA2R LTB4R UBP1 FANCA IRAK2 PLCG2 LIF RTKN IGF1 ATF3 GPSM3 SMARCA4 MAVS ADAM17 CYBB GRM3 IGFBP3 SH3KBP1 IFNGR1 UNC5B S100A7 RNASEL ITGB1 NRIP1 NDRG1 CTNNB1 HSPB1 SERPINA12 VIP NFKBIE NFATC2 NPY5R DOK2 CCDC134 SNRPE S100B NCOA2 MAPKAPK5 F2RL1 HDAC4 ALB CXCL2 ABCB4 F2R NCR3 CCL3 S100A4 MACROH2A1 COL4A1 KRIT1 GTF2B TGFBR2 PLAU PRKAA1 CD163 GDF15 IL1RAP NOXO1 KLRB1 IL7 IL11 CBX5 GALP RSPO3 RNASE2 GNE UCP2 KRT10 WWTR1 IL3 HLA-B MUC1 TNIP2 CEBPA S100A6 FKBP5 BCKDK TRAFD1 OGG1 IL37 TGM2 GCLC EPAS1 GNAI3 ADRA2A AIM2 FSTL1 GHRL ATXN7 CEBPE MET FANCD2 IFNK RXRB APOC2 TIMP1 BST2 KLK5 ESR1 PTPN6 BRAF IRF9 HSD11B1 CCN5 PHLPP2 CTBP1 LGMN POR ANPEP A2M ADCY7 MOG IL18RAP FEV MAP2K7 SMAD7 NDFIP1 FGF1 SERPINE2 IL12A CALR BTC CXCL5 CASP10 CMKLR1 JAK3 DPP4 PTPRJ BECN1 NR5A2 CSTB CELA2A CREB1 ROCK1 ATF2 TRAF3 S100A8 MARK2 SREBF1 ERO1A LGALS3 STK40 STAT5B COCH CYBA STAT1 WLS STAB1 JUN PTPN12 MSR1 NLRC3 WDR1 NFE2L2 MC3R P2RX4 IFIH1 ECSIT PTPN22 HSF2 SELE ANKRD17 XCL1 ACAN MAP3K1 IL6 PPRC1 TGFA SP1 GLRX IKBKE PPM1B IRF2BP2 CACNB2 CREBBP RNASE1 EAF2 FGB CLCF1 EP300 COP1 FCGR2B TYRO3 ERBB2 PDK4 LILRB4 IL33R CTF1 TICAM2 HR CDK9 SPIC DEPDC1 RBM5 TPSG1 PARP1 PBK GNLY FBXO32 JAK2 CCL15 GDF2 MB P2RX7 TYROBP CLEC11A NFKB2 RCAN1 CASP4 IL4 NCF2 RNF41 EPHX2 CD84 FOSL1 TERT MAPKAPK2 PRF1 CREB3L4 PADI2 BTK TWIST1 IRF7 CCL2 LAMA1 PROC UMOD FAS AHCY SNAI1 TBX5 TNFRSF4 LILRB3 CLEC4E CLCN3 TLR7 AGER CDKN2A IL13 ETV5 XBP1 MAPT HSPD1 EZH1 EGR1 PELI2 IFNA2 DOCK8 GPS2 PROK2 A4GALT CCL3L3 TRADD BRMS1 TAB2 ITGB2 IL17A TRAF2 NLRP1 TNIP3 ULBP1 KLF2 SIRPA RPTOR STING1 TSC22D1 RHBDF2 SERPINC1 CYP2C8 SELL CTSC SMAD1 CD40LG SARM1 F2RL3 ITGB7 APC TAL1 ERBB4 CASP1 AZI2 FASLG CD3E ACOD1 HSPB3 ENTPD1 CERS6 IKBKB SQSTM1 SFTPA1 B3GNT2 NRF1 ARFGEF2 CTSB ACKR2 CHGA CXCL12 ALOX5 PCSK1 TRAF5 CCR2 ARRB2 RAB7B ADGRF5 GDF9 IL21 CD4 RIPK2 OLIG2 ZC3H12A RELA NODAL RELB HGF CARD8 LY75 IRAK1BP1 CARD11 CSF2 CCR5 KDM3A FOXO3 TRAF3IP2 NR1H3 MAPK1 BMP7 PRKCD MST1 CRY1 PRKACB SRC LCN2 GRK5 GNA15 GHSR KL POU2F1 MARCO NPPA TYK2 LILRA3 TNFSF10 NFKBIL1 TWIST2 MAPK9 P2RY4 CTSG SFTPD IL1R1 NCK2 PDE5A STAP2 TAC4 AZU1 TNFSF9 POU5F1 ELN IGF1R ADRM1 CD38 TOLLIP CX3CR1 TNFAIP8 POPDC2 APBA3 CD8B TGFBR1 SP3 CD47 ADCYAP1 GAS6 VHL CSF1 IL31RA NPC1 TSPO NLRP2 MAPK13 PIM3 PTPRT TRAF1 TFAP2C CLEC4D CHUK MTPN MAPK7 ORM1 FN1 ZBTB20 LUM GNAT1 DHX15 PGF IL12RB2 KDM6B KHSRP KIT NR4A1 ANGPT1 SF1 MYADM THBS1 IKBKG HDAC1 ACKR1 HLX MED7 VTCN1 CD300C PLK2 CST3 EDN1 CITED4 SOCS3 RSL1D1 B2M FLT4 CD300E FUS OLR1 PIK3R1 MMP13 MMP9 GHRHR HDAC2 CMA1 SDC4 TNFRSF8 TGIF1 NOTCH2 AGT ORAI1 MMP3 PPT1 NFX1 ADAM8 PTEN CEACAM1 PTPN2 ELANE RETN CCL22 MERTK COL1A1 CCL4 REG3A TNNI3 SMAD3 SAV1 CNR2 PTPRC LILRA4 IRF4 FGG HDAC3 ZNF224 NPLOC4 CD40 RASA1 COL18A1 HCAR2 AREG LMO1 GRB2 C3AR1 LY6E DDIT3 VEZF1 S1PR1 STAT4 RIDA GNB2 NR3C1 P4HTM IL25 TXNIP EGLN2 HSPB6 ITIH1 SERPINE1 CCN1 ERC1 ANGPT2 CUBN AHI1 SIRT6 EPO IL23A LTF TREM1 MAP2K3 HOXA10 RFC1 PI4K2A LRRC26 LAMA3 IFNAR1 IVNS1ABP RDH8 IL9 MDK TCF3 TAB1 TP73 DAPK1 MTTP SIGLEC1 WRN UCN MAPK12 FGFR2 TFF3 IL17F CHRNA7 MGLL TNFAIP3 CD8A XIAP AURKB TNF RXRA EZH2 IL6R NFKB1 CRH NCF1 TLR9 DLG1 VAV1 SIRT1 C5AR2 RGS10 WT1 MBTD1 MUC2 PTAFR CCR6 C6 PDLIM2 SELENOK SOCS1 IL10RA KITLG NFKBIB ZBTB7B GMFG IL1RAPL1 MRTFA RASGRF2 TNFSF13B F10 TLR4 TRIM21 EIF2AK2 ICOS NOTCH1 PINK1 IL1A SMYD5 LPL BCL3 PSEN1 CD7 CYP27B1 ID2 MEOX2 TP53 C1QTNF12 PTGIR DGKZ MYBPC1 PRMT2 CD2 IL2 F2 ITGB3 IRS2 XDH TLR6 SERPING1 LGALS9 NR1H2 IFNLR1 MADD TNFSF15 IL1RN IL10RB CALCA ILF3 SOS1 BPIFA1 FABP4 SLC33A1 FGF19 GAPDH SERPINB7 PDK1 MBP AKAP8 MAPK8 MED21 PRKD1 HSPA8 LAT2 NLRP3 DPH5 PIK3CG CD33 BAG4 IL11RA FOXA2 FGF2 AHR BSCL2 SAMSN1 NUCLEOLIN NOS2 CLEC4M AKNA LGALS9B MAP3K14 MAPK14 PRTN3 IL18 CAT NLRP12 LGR4 RASGRP4 MAP2K2 RGS1 PILRB NAAA MAP2K1 ADORA2B B4GALT1 UBE2J1 CASP8

Column: data_sheet_1.xlsx-Sheet1-File_S1_Genes_included_in_each_of_the_four_TNF-inducible_gene_expression_modules
Caption: Click here for additional data file
Genes (14): NFKBIA LAD1 SLC2A6 MARCKS NKG7 PLEKHG3 SLC7A11 BIRC3 MSC CXCL8 KCTD19 SGPP2 ZNF205 EBI3

Column: data_sheet_1.xlsx-Sheet1-Unnamed_1
Caption: Click here for additional data file
Genes (77): RRAD CCL19 C1orf122 CCL20 CHRNA6 NFKBIA CAMK1G CD40 TNIP1 IDO1 MYH11 MAOA CCL23 MCOLN2 VEGFA TNFRSF4 ORM1 SAA2 ITGB8 TNFAIP6 NKG7 CCL14 PTPN2 SOCS2 STING1 ULK2 SLC39A8 CFB CRABP1 PDE4B LAMB3 RHOH PKN3 SOCS3 LIMK2 SIGLEC10 EBI3 CD82 ABTB2 TSPAN33 SIX5 HAPLN3 PLEKHM3 NAMPT KRTAP10-10 IL2RA BATF CHI3L2 PPA1 SGPP2 STAP2 NNMT LAMP3 C1S ADAM19 JMJD7 ORM2 DUSP8 CD274 STXBP6 CCL5 G0S2 IL15RA CLEC4D CCM2L TMEM120A PTGIR ZNF445 GRAMD1A LAD1 JMJD7-PLA2G4B APOL3 PNRC1 MAP1LC3A ADORA2A PSTPIP2 IL32

Column: data_sheet_1.xlsx-Sheet1-Unnamed_2
Caption: Click here for additional data file
Genes (10): INHBA SEMA3C NRCAM CSF2 NFKB2 SQSTM1 TMEFF1 CD83 IGFBP3 MMP9

Column: data_sheet_1.xlsx-Sheet1-Unnamed_3
Caption: Click here for additional data file
Genes (102): CLEC4E NCR3LG1 KCNJ2 ACSL1 CFLAR NDUFV2 TTL MAP3K8 PI3 SLAMF7 CCL4L2 HIF1A FMNL3 ACOD1 SLC7A5 INSIG1 BAZ1A SLC15A3 ECE1 TRAF1 SLC39A8 PIM2 MTF1 DMXL2 C3 RILPL2 VILL MAFF PTAFR PLK3 SOD2 CCL3L3 IGSF6 SAMSN1 NBN BATF3 NFKB1 DNAJB9 AQP9 TNFAIP3 TCFL5 TRIP10 AK2 PLEKHF2 TNIP1 BCL2A1 CCL16 CCL20 KRTAP5-11 CCL19 IL36G TNFAIP6 ANKRD33B ZHX2 WTAP IL1RN PIK3AP1 SH2D3A SGPP2 AZIN1 ANP32A MCTP1 GPR84 ANP32D FAS RAB21 IRAK2 CCM2L RNF144B MFSD2A UPB1 ORM2 CD83 PDE4DIP ZC3H12C LIMK2 DRAM1 CLIC4 IL4I1 IVNS1ABP ALCAM CLEC4D NFKB2 VAV1 GCH1 ATP6AP1 EBI3 ADGRE1 PDLIM5 ADORA2A SERPINB9 ORM1 PTGES CD82 RHOV SLC43A3 PI4K2B RASGEF1B IRAK3 PLEKHM3 FSCN1 XBP1
